Source: Rummagene, which extracts columns of genes from supplementary tables. Genes are given as human symbols even where the study used another organism, and not in the table's order.

Genes (162): AACS, ABCB7, ACBD5, ACTR10, ADAMTS16, ADISSP, AKR1A1, ALDH3A2, ANLN, ANP32E, AP1S2, ARL6IP1, ATP6V1E1, BCLAF1, BID, BRIX1, BUD31, BYSL, C19orf53, C1orf174, C3, CAMK1, CCDC124, CCDC137, CCDC59, CDK12, CEP170, CERCAM, CHI3L1, CHMP5, CHORDC1, CLEC11A, CLTA, COBLL1, CSTF1, DAP3, DARS2, DAZAP1, DCK, DCLK1, DDB2, DDX18, DDX19B, DDX27, DNAJB1, ECHDC1, ECPAS, EDIL3, EIF1, EIF4G3, ELP4, EPDR1, ERP29, EXT2, FBXO22, FKBP14, GFUS, GLTP, GMPR2, GNAI3, GOLPH3, GPAA1, GPR107, GRIPAP1, GRN, GTF2A1, H2AC25, H2BC26, HBZ, HEXA, HMGN4, HNMT, HSD17B11, IGF2BP3, IL1RN, IMP4, INSC, ITM2B, KLK8, LARS1, LMF1, LSM4, LYAR, MALRD1, MAPKAPK2, MOSPD2, MRPL33, MRPL38, MRPL48, MRPS14, MRPS34, MRPS35, MT-ATP6, MTM1, MYEF2, MYO1C, NASP, NAXE, NDUFS6, NOM1, NOP2, NOVA2, NRM, NRP1, NUP93, OSBPL8, PAIP1, PAMR1, PCYOX1, POLR2B, PPP6R1, PRPS2, PSMA3, PSMB6, PSMF1, QDPR, QSOX1, RAB3GAP1, RAE1, RBFOX3, RBM10, RBPJ, RHOC, RING1, RIOX2, RPS26, RPS28, RSL24D1, RYR3, SF3B6, SGPL1, SLK, SLTM, SNIP1, SOD2, SPECC1L, SRSF6, STAU2, STC2, SWAP70, SYNC, SYT12, TFPI2, TIAL1, TIMM22, TOMM20, TOR1A, TPCN1, TRAPPC5, TRIO, TSEN15, UBA7, UBE2I, UGCG, UGGT2, USP10, UTRN, VAT1L, VCPIP1, VEGFA, YEATS2, YIPF4
Column: 13046_2023_2640_MOESM5_ESM.xlsx-The_Substrate_Proteins_of_PDIA4-Supplementary_Table_2_The_Substrate_Proteins_of_PDIA4_we_identified
Caption: on secretory proteins in identified substrates. According to the work of Tao et al. (**2**)  Additional file 5: Supplementary Table 2. The substrate proteins of PDIA4 we identified

Genes (161): ABCC4, ABCF2, ABHD12, AGK, AGTRAP, AHCYL1, ALDH1L2, ALYREF, AP2M1, APMAP, ARHGAP33, ARMC6, AURKAIP1, BDH2, BRCC3, C17orf75, CARS2, CBX1, CCDC86, CCN2, CCNK, CD2AP, CHD3, CHKB, CHST14, CIAO2B, CMTM3, COG7, CORO1B, COXFA4, CPD, CT45A6, CZIB, DCTN3, DDX24, DNAJA3, DNAJC9, ECE1, ECM1, EIF2B2, EIF4E2, EIF5A, EPS15, FHL2, FLOT2, FYN, GET4, GGPS1, GLB1L, GMFG, GNA11, GNG12, GPATCH4, GPBP1L1, HBD, HDHD2, HEXIM1, HLA-DPA1, HP1BP3, HSPA4L, HYPK, IFI16, IFT25, IMPACT, LAGE3, LARP1, LIPA, LOXL1, LRPPRC, LXN, MAD2L1, MAK16, MAPK14, MAPRE3, METTL21A, MIA2, MICALL1, MMAB, MOB4, MORF4L2, MPP1, MRM3, MRPL15, MRPL34, MRTO4, MTMR12, MTX1, NADSYN1, NCSTN, NDUFA2, NDUFB4, NEFL, NGDN, NKAP, NOC3L, NOMO1, NOP10, NOP16, NOP58, ORMDL3, PAFAH1B3, PALM2AKAP2, PCLO, PI4K2A, PITPNA, PNPLA6, PPID, PPOX, PRKAA1, PRP4K, PRPF3, PRPF6, PTGES, RAB5A, RAB6B, RABEP2, RBBP6, RBM26, RBPMS, RILPL1, RNF20, RPAP3, RPL22L1, RPL32, RPS27A, RRAD, RRP36, RRP9, SEPHS1, SET, SLC12A2, SLC1A5, SLC25A18, SLC43A3, SMC4, SMPD1, SMYD5, SNRPA, SNRPE, SNX31, SNX4, SPR, SQLE, SRP72, SSR3, SYNJ2, TAB1, TBC1D9B, TMEM14C, TMEM9B, TMPO, TMPRSS13, TMPRSS6, UBA3, UFL1, USP25, VMP1, WASHC5, WDR12, YIPF6, YY1
Column: 13046_2023_2640_MOESM5_ESM.xlsx-The_Substrate_Proteins_of_PDIA4-Unnamed_1
Caption: on secretory proteins in identified substrates. According to the work of Tao et al. (**2**)  Additional file 5: Supplementary Table 2. The substrate proteins of PDIA4 we identified

Genes (162): ABT1, ACADM, ACOT9, ACTN2, ADGRE5, AMPH, ANP32A, AP2S1, ARFGAP2, ARGLU1, ARID2, ARMCX3, ATG3, ATL1, ATP5MF, BANF1, BCAS2, BPNT1, C6orf120, CA12, CALB2, CARM1, CCS, CHLSN, CNOT10, COPS6, CPQ, CRABP2, CRYBG3, CSNK1A1, CUL3, DDX46, DENND5B, DERL2, DFFA, DKC1, DRG1, DTD1, ECI2, EEF1A1, EEF1A2, EIF4B, ERAP2, EXOSC5, EXOSC8, FAHD2B, FAM8A1, FAP, FERMT2, FTSJ3, FXR1, GALNT10, GALNT7, GAPVD1, GAR1, GGH, GLOD4, GLUD1, GMPPB, GNB2, GOPC, GPX4, GREM1, GRHPR, H1-10, H3Y1, HRAS, HSDL1, HSPA13, IRF2BPL, ITGB2, JAGN1, KNOP1, KPNA1, LEO1, LRIF1, LRRC15, LRRFIP1, LSM14B, MAVS, MOXD1, MRPL3, MRPL43, MRPL44, NACA, NDUFB3, NIFK, NIP7, NNMT, NUDCD2, NUDT2, NUP35, PABPN1, PAPPA2, PCYT1B, PEX11B, PGGT1B, PIP5K1C, POFUT2, POMP, PPAN, PPIH, PPIL3, PPP1CA, PPP4R1, PRPF4, PRRC1, PSMA2, PSMA4, PSMB8, PSME4, PYM1, QSOX2, RBM4B, RBX1, RCOR1, RP2, RPL36AL, RPLP0, RPS24, RRAGC, RRP1B, RRS1, S100A11, SCAMP4, SCLY, SERPINB8, SETD3, SH3GL1, SIGMAR1, SLC12A9, SLC16A2, SLC5A3, SMARCA1, SPATS2, SPATS2L, SPNS1, SRP9, SRRM1, STN1, STRN3, STX5, SUPT16H, TAF4, TAX1BP1, THOP1, TIMM8A, TMEM205, TMEM65, TOP1, TRPC4, TSPOAP1, TXNL1, UBE2K, USP15, UTP14A, VPS29, WASHC4, WDFY1, WDR45B, WDR82, XPOT
Column: 13046_2023_2640_MOESM5_ESM.xlsx-The_Substrate_Proteins_of_PDIA4-Unnamed_2
Caption: on secretory proteins in identified substrates. According to the work of Tao et al. (**2**)  Additional file 5: Supplementary Table 2. The substrate proteins of PDIA4 we identified

Genes (160): ABCF1, ACAT2, ACTR1B, ADAR, ADK, AGL, AKAP12, AKAP8L, ANKFY1, ANKRD12, ANKRD13A, APOBEC3C, ARFGAP3, ARHGEF1, BAHD1, BCKDHA, C1QL2, CAB39, CAMK4, CAMSAP2, CANT1, CDK2, CDK5RAP3, CFI, CHD4, CHMP1A, CHP1, CLPTM1L, CNOT12, COG5, COPE, CPNE3, CYP51A1, DCUN1D1, DDX1, DDX21, DDX54, DNAJC19, DNAJC21, DYNLL1, EHD4, EIF1AY, EMC6, EPG5, EWSR1, FBL, FGF2, FHOD1, FIGNL1, FKBP15, GFAP, GGCX, GLRX, GNG3, GPN1, GSPT1, GTPBP4, HAT1, HDAC2, HIBCH, HMGCL, HSPBP1, HTATSF1, IDH3G, IDI1, IFT27, IRGQ, ITPA, LLPH, LOXL3, LRRC40, MAPK1, METAP2, MFN1, MGAT2, MMP14, MMUT, MPHOSPH10, MRPL14, MRPL46, MRPL55, MRPS23, MSI2, MTA3, MYLK, NEMF, NFS1, NHLRC2, NLN, NMI, NOL12, NOP14, NOP53, NOP56, NUP160, PCNP, PEX3, PHF14, POLR2K, POP1, PPM1B, PREB, PRRC2A, PSMD10, PTCHD4, RAB13, RAB3D, RBM42, RELA, RFT1, RNASEH2B, ROMO1, RPA1, RRM1, RRP1, RRP12, SAP18, SART1, SBDS, SH3PXD2B, SIL1, SIRT3, SLC20A2, SLC25A20, SLC29A1, SLC7A5, SLC9A6, SMARCA4, SPTA1, SRD5A3, SRFBP1, SRSF1, SRSF10, SRSF2, SRSF9, STAU1, SURF6, TAX1BP3, TCEA1, TCERG1, THUMPD1, TMEM115, TMEM245, TMEM38B, TMEM70, TMEM87A, TNPO3, TSPO, TUBG1, UQCR10, VPS28, WDR5, WDR77, WIPI1, ZBTB9, ZC3HC1, ZCCHC8, ZDHHC3, ZEB2, ZNF735
Column: 13046_2023_2640_MOESM5_ESM.xlsx-The_Substrate_Proteins_of_PDIA4-Unnamed_3
Caption: on secretory proteins in identified substrates. According to the work of Tao et al. (**2**)  Additional file 5: Supplementary Table 2. The substrate proteins of PDIA4 we identified

Genes (156): ABCB6, ACOT8, ACSL4, ACTG1, ADPGK, AKAP8, AKR1C3, ANO6, APPL1, ARPC5L, ATP5IF1, ATP5MJ, ATRNL1, BCCIP, C11orf98, CARNMT1, CCN1, CDC5L, CDX1, CEBPB, CEPT1, CERS6, CERT1, CHERP, CHPF, CIRBP, CISD1, CLIP1, CNP, COX4I1, COX7C, CTNND1, CTTNBP2NL, CUL4A, CUX1, DBR1, DDX23, DDX41, DERL1, DNAH5, DYNLT3, EIF3CL, EIF3K, EPS15L1, FAM114A1, FDPS, FKBP1A, FNTA, GOLT1B, GPAT3, GSTM2, GTF2I, GUK1, H1-0, H1-2, HAX1, HDGF, HIP1, HLA-B, HNRNPH2, HPS5, IDUA, ITGB3, ITPRIP, KPNA6, LANCL1, LMF2, LOC102724594, LPCAT3, MAP7D1, MDN1, MECR, MLPH, MOCS2, MRPL30, MYBBP1A, NAA25, NADK2, NANS, NDC1, NDRG3, NDUFB9, NEMP1, NT5C2, NUDCD1, NUSAP1, OGA, OR5AK2, PBXIP1, PFDN2, PIGU, PNKD, POLR1G, PPIC, PPM1F, PPP2R5E, PPP4R2, PRKCA, PSMB10, PSMB3, PSMB9, PTRH2, RAB9A, RAD21, RBM28, RBM39, RECQL4, RNMT, RPL37, RRM2B, RSL1D1, RUFY3, SAR1B, SCAF1, SCAF11, SEC61A2, SEPTIN8, SF3B4, SFT2D2, SNRNP40, SNX21, SRRM2, SRSF5, STAM2, STAMBP, STX16, STXBP1, SUMO4, TAF15, TBC1D23, TCOF1, TIMM17B, TMED1, TMEM192, TMEM256, TMEM258, TMX2, TOLLIP, TPRKB, TSR1, TXN, TXN2, TXNDC17, UAP1, UBE2D4, UBE2V1, UBTF, UPF3B, UPP1, UQCRH, USP36, VAMP7, VPS45, VTA1, ZMAT2, ZNF282
Column: 13046_2023_2640_MOESM5_ESM.xlsx-The_Substrate_Proteins_of_PDIA4-Unnamed_4
Caption: on secretory proteins in identified substrates. According to the work of Tao et al. (**2**)  Additional file 5: Supplementary Table 2. The substrate proteins of PDIA4 we identified

Genes (178): ACP5, AGR3, AKR1A1, AMBP, ANGPTL4, ANXA1, ANXA2, ATP6V1E1, ATP6V1F, BGLAP, BMP3, BPIFA1, BPIFB1, BTC, C17orf67, C1QC, C1QTNF9B, CCL18, CCL22, CCL23, CCN5, CERCAM, CES3, CGB7, CGREF1, CHI3L1, CHRDL1, CLC, CLEC11A, CLEC3A, CNPY2, CNPY3, COL20A1, COL9A1, CORT, CPXM2, CRH, CSN3, CST4, CTSG, CXCL13, CXCL3, DEFA3, DEFA4, DEFB1, DEFB106A, DHH, DHRS11, DKK2, DMKN, DMP1, DNASE2, DPM1, EBI3, EDIL3, ELANE, EMCN, EPDR1, ERP29, FGL2, FIBIN, FKBP14, FKBP7, FSTL1, GDF15, GDNF, GFOD1, GFOD2, GGACT, GRAP2, GREM2, GRN, GUCA2B, HBZ, HDDC2, HEXA, HPD, HSD17B3, HYAL3, ICAM4, IFNA17, IFNA7, IFNE, IFNL2, IGF2, IHH, IL10, IL1RN, IL20, INHBA, INS, INSL3, ITLN1, ITLN2, ITM2B, KLK14, KLK6, KLK8, KRT72, KRT73, LALBA, LEAP2, LEFTY2, LUM, LYZL1, MFAP4, MFGE8, MMP28, MMP3, NAPA, NGF, NGRN, NMB, NPFF, NT5C3A, NXPH3, OCIAD2, OGN, OXT, PAMR1, PCYOX1, PDGFRL, PLA2G12B, POGLUT3, PPCS, PPY, PRDX6, PRKCSH, PRL, PROK2, PRSS2, PRSS33, PRSS38, PRSS48, PSG9, PSMF1, PTGDS, PTRHD1, QSOX1, RARRES2, RBP4, RCN3, RLN2, RNASE13, RNASE6, RPE, RPL26, RPS26, RPS28, S100A4, SCGB1A1, SCPEP1, SERPINA12, SERPINA6, SERPINA7, SERPINE2, SERPINF1, SFTA2, SMR3A, SPINK1, SPINK2, SPRING1, ST3GAL2, STC2, TAFA5, TCN1, TEX264, TFPI2, TIMP3, TOR1A, TRAPPC5, TTR, UFSP1, UGGT2, VASH2, VEGFA, WFDC5, WNT1
Column: 13046_2023_2640_MOESM4_ESM.xlsx-Secretory_Protein_Identified_in-Supplementary_Table_1_Secretory_Protein_Identified_in_Tao_et_al_s_work
Caption: on secretory proteins in identified substrates. According to the work of Tao et al. (20**1**)  Additional file 4: Supplementary Table 1. Secretory protein identified in Tao et al.'s work

Genes (176): A1BG, ABHD18, ABO, ADIPOQ, AGT, ALKAL1, ANOS1, APOC3, APOC4, APOH, ASIP, ASS1, AVP, B4GALT1, C8B, C8G, CALCB, CALML3, CCL13, CCL16, CCL19, CCL28, CCL8, CD5L, CELA1, CELA2B, CELA3A, CELA3B, CGA, CGB5, CHI3L2, CKLF, CLPSL1, COLEC10, CREG2, CRHBP, CSF2, CST6, CSTL1, CTSE, CTSL, CTSV, CXCL2, CXCL9, CZIB, DBI, DEFA1, DEFB105A, DEFB119, DEFB134, DKK3, EDDM3A, EFNA4, EIF4A1, ERBB3, ERP27, F10, FAS, FBLN5, FCGR3B, FCN1, FGA, FGF17, FGF6, FGF8, FGG, FUCA2, GBP1, GDF3, GHRH, GHRL, GIP, GKN1, HBE1, HMOX2, HTN3, HYOU1, IAH1, IFI30, IFNA13, IFNA2, IFNG, IFNL1, IFNW1, IGFBP1, IGFBP6, IGFBP7, IL17F, IL2, IL36A, IL38, IL6R, INKA1, INSL4, ISM2, KLK13, KLK5, LAIR2, LGALS1, LY86, LYG2, LYZL4, MAL, MB, MDK, MEPE, MFAP5, MMP26, MSMB, MUC1, MUCL1, MYDGF, MZB1, NAAA, NAPSA, NODAL, NPB, NPPB, NUCB1, OBP2A, ORM1, PENK, PF4, PILRA, PLA2G15, PLA2G1B, PLA2G2D, PLA2G5, PLAC1, POGLUT2, PPBP, PPIL1, PRB1, PRDX4, PRG2, PRSS50, PRTN3, PSAT1, PTH2, PTHLH, PVALB, PXDNL, PYY, QPRT, REG4, RETN, RNASE2, RNASE3, RNASE7, RPL12, RPL28, RPS15A, S100A9, SCG2, SCRN2, SERPING1, SHBG, SKP1, SLAMF1, SPACA3, SPINK4, SPINT1, SPX, TAFA4, TCL1A, TPSB2, TRAPPC1, TRMT112, UTS2, VEGFD, VIP, VPREB3, VSTM1, WASHC3, WNT2, WNT7A
Column: 13046_2023_2640_MOESM4_ESM.xlsx-Secretory_Protein_Identified_in-Unnamed_1
Caption: on secretory proteins in identified substrates. According to the work of Tao et al. (20**1**)  Additional file 4: Supplementary Table 1. Secretory protein identified in Tao et al.'s work

Genes (174): ABHD8, ACMSD, AFP, AGRP, AMY2B, ANTXR2, APLN, APOC2, ASAH1, ATP6V1G1, BHMT2, BPHL, C1QB, C1orf54, CALCA, CALR, CBLN4, CCL17, CCL21, CCL26, CCL5, CCL7, CCN6, CD1E, CD8B, CFC1B, CFHR2, CHGA, CMA1, COLEC11, COLGALT2, CPA2, CPA5, CPB2, CPVL, CSH2, CSN1S1, CST1, CTBS, CXCL1, CXCL10, CXCL11, DBH, DCD, DEFA6, DEFB105B, DEFB118, DEFB125, DEFB127, DEFB4A, DIPK2A, DKK1, DNASE1L2, EDN3, EFNA1, ELSPBP1, ERP44, EYS, FAM3A, FAM3B, FBP1, FDCSP, FGF19, FGF3, FGL1, FTL, GC, GDF5, GDF9, GFER, GGCT, GLYATL2, GNRH1, GSTO2, GUSB, HBB, HBM, IFNA1, IFNA14, IFNA4, IFNL3, IL17A, IL22RA2, IL33R, IL36RN, INHBE, INSL5, ISOC1, KCNRG, KLK2, KLKB1, KRT15, KRTDAP, LACRT, LAMTOR4, LCN1, LCN15, LCN6, LECT2, LEFTY1, LGALS7B, LOXL4, LTF, MANF, MLN, MUC15, MYL6, NCALD, NEU1, NPPA, NRG4, NTF3, NTF4, OMD, PAEP, PATE2, PBLD, PDGFD, PDIA6, PGC, PLA1A, PLA2G7, PNOC, PRH1, PRH2, PRSS22, PRSS23, PSG3, PSG4, PSMD8, PTH, REG1A, REG1B, RNASE1, RNASE10, RNASE11, RNASET2, RPL23, RPL35A, RPL7, RTBDN, SAA1, SCRG1, SDC4, SDF2, SERPINA9, SERPINB2, SFRP2, SFTPA2, SFTPC, SGSH, SLA, SMOC1, SNX3, ST3GAL3, SUSD4, TAC4, TFPI, TGFA, TMEM25, TNF, TNFAIP6, TNFSF12, TRAPPC2L, UBE2M, UCN2, VASH1, VMO1, VSTM2A, VWC2, WFDC10A, WFDC11, WFDC2, WNT3A
Column: 13046_2023_2640_MOESM4_ESM.xlsx-Secretory_Protein_Identified_in-Unnamed_2
Caption: on secretory proteins in identified substrates. According to the work of Tao et al. (20**1**)  Additional file 4: Supplementary Table 1. Secretory protein identified in Tao et al.'s work

Genes (179): ABHD17A, ADAMTS4, ADM, AGER, AHSG, AMY2A, ANG, APOA1, APOA2, ARL15, B2M, BMP15, BOLA1, BTD, C1QA, C1QTNF2, C4BPB, C5orf46, CAMP, CAPG, CBLC, CCK, CCL15, CCL25, CCL4, CCL4L1, CDCP1, CDNF, CFB, CGB2, CGB8, CLEC4M, CNDP1, CPE, CRISPLD1, CRTAC1, CSF3, CSN2, CSNK2B, CST2, CST8, CST9L, CTRB2, CTRL, CTSO, CTSZ, CXCL5, CXCL6, CXCL8, DAND5, DCN, DEFA1B, DEFA5, DEFB104A, DEFB104B, DEFB123, DKK4, DKKL1, DPP7, EDDM3B, EREG, ERLEC1, FCER2, FCGR3A, FKBP9, GALNT2, GAMT, GCG, GGTLC2, GH2, GM2A, GNS, GRP, GSDMD, HAPLN2, HPX, ICOS, IFNA10, IFNA5, IFNA6, IFNAR2, IFNB1, IGFBP4, IGIP, IGLL5, IL1RAP, IL31, IL36G, IL9, INHA, KLK1, KLK12, KLK4, LAMA4, LAMTOR5, LCN2, LILRA3, LRG1, LYZ, LYZL2, LYZL6, MASP1, MCFD2, MGP, MUC20, NAXE, NME3, NTN5, OLFML3, OLR1, OPTC, ORM2, OSM, P4HB, PAPLN, PDCD1LG2, PGAM2, PGLYRP1, PIP, PLA2G12A, PLAC9, PLEKHF1, POFUT1, POMC, PPIA, PRAP1, PRSS3, PRSS37, PRSS57, PTX3, RAET1E, RCN1, REN, RNASE9, RPL23A, RPL37A, RPS25, RPS29, RSPO1, RSPO3, S100A7, SCGB1D4, SCGB3A1, SDF2L1, SEMA3F, SFN, SFRP4, SFTPD, SLPI, SLURP1, SMPDL3A, SMPDL3B, SMR3B, SOFU1, SOST, SOSTDC1, SPARC, SPINK7, SPP1, ST6GAL1, SULF2, SUMF2, TAC1, TAC3, TAFA1, TFF2, TIMP2, TIMP4, TINAG, TNFRSF6B, TRIM27, TSLIG1, UBE2V2, VTN, WFDC10B, WFIKKN1, WIF1, WNT4, WNT9A
Column: 13046_2023_2640_MOESM4_ESM.xlsx-Secretory_Protein_Identified_in-Unnamed_3
Caption: on secretory proteins in identified substrates. According to the work of Tao et al. (20**1**)  Additional file 4: Supplementary Table 1. Secretory protein identified in Tao et al.'s work

Genes (154): ACP3, AGA, AMELY, AMTN, ANXA4, ANXA5, APOL1, APOM, ARSA, ASGR1, BGN, BPI, C1QL4, C1QTNF1, C1QTNF9, C2orf66, C9, CA6, CCL2, CCL24, CCL3, CCN2, CD14, CELA2A, CER1, CES1, CGB1, CHAD, CHIT1, CLEC18C, CRISP2, CRISP3, CRISPLD2, CSH1, CSHL1, CST5, CTRB1, CTSD, CUTA, CXCL16, DEFB106B, DEFB121, DEFB129, DNASE1L1, EEF1G, EFEMP1, ENTR1, EOGT, EPO, FAM3D, FBRS, FGFBP1, FSHB, GAL, GAST, GLIPR1L1, GNLY, GNPTG, GPHA2, HGFAC, HSD11B1L, HTRA4, IFNA21, IFNA8, IGFBP5, IGFL2, IL12A, IL13, IL3, IL6, ISG15, KERA, KLK11, KLK15, KLK3, KRT6A, KRT86, LRPAP1, LY96, MAGEF1, MIA, MMP10, MMP19, MST1, MTMR11, NDP, NHLRC1, NRG1, NXPH1, NXPH2, ODAPH, OLFM2, OSTN, PCOLCE2, PDIA5, PDYN, PGLYRP3, PI3, PLA2G10, PLAUR, PNLIPRP2, POGLUT1, PPT1, PROC, PRR4, PRSS1, PRXL2A, PSG1, PVR, QPCT, R3HDML, REG3A, REG3G, RETNLB, RNASE4, RPL14, RPL30, RPLP2, RPS14, RPS16, SCG5, SCGB1D2, SCGB2A1, SDCBP2, SERPINA10, SERPINA3, SERPINA4, SERPINA5, SFRP1, SIRPD, SPINK13, SULT2B1, SYAP1, TAFA3, TGFB1, TINAGL1, TMPRSS2, TNFSF12-TNFSF13, TNFSF13, TNFSF14, TOR1B, TWSG1, TXNDC12, UFC1, VEGFB, VMA22, VWC2L, WFDC6, WFDC9, WNT10B, WNT7B, WNT9B, XCL2, ZG16B
Column: 13046_2023_2640_MOESM4_ESM.xlsx-Secretory_Protein_Identified_in-Unnamed_4
Caption: on secretory proteins in identified substrates. According to the work of Tao et al. (20**1**)  Additional file 4: Supplementary Table 1. Secretory protein identified in Tao et al.'s work

Paper: PMC10061982
